Paper: PMC11939538
Source: Rummagene, which extracts columns of genes from supplementary tables. Genes are given as human symbols even where the study used another organism, and not in the table's order.

Column: bioengineering-12-00322.nxml-Table_1-Gene
Genes (10): UPB1, N4BP2L1, PHLDA2, KIF20A, CENPA, CABYR, DLGAP5, PMAIP1, HMMR, AFM
